Paper: PMC4670740
Gene lists read by software from the paper's tables and supplementary files (Rummagene). Names were converted to human gene symbols, whatever the organism studied; row order is not kept.

Column: jcsm0006-0317.nxml--Analyte
Caption: and IL-6 were significantly associated with weight loss in patients with lung cancer (Table **4**)  Association between weight loss and cytokines in the lung cancer patient subset (21 C-WL, 20 C-WS)GDF15VEGFMIP-1bIL-12PDGFbRANTESIL-6IL-8FGFbTNFαActivin AIFNγIL-1RaIL-10IL-4MCP-1IL-17IL-7IL-13IL-9GM-CSFIL-5EotaxinIL-15MIP-1αG-CSFIL-2IP-10IL-1b
Genes (16): IL5, IL4, IL9, CCL5, IL17A, VEGFA, GDF15, IL10, IL6, IL7, IL15, IL2, CCL2, IL13, CXCL10, IL6R
